Source: Rummagene, which extracts columns of genes from supplementary tables. Genes are given as human symbols even where the study used another organism, and not in the table's order.

Genes (9): H2BC18, MARK2, NRSN2, OCA2, PASK, RAB5B, RBMY1A1, WWP1, ZFY
Column: 12894_2024_Article_1540.nxml-Table_1-Index_group

Genes (7): H2BC18, MARK2, NRSN2, PASK, RBM10, WWP1, ZFY
Column: 12894_2024_1540_MOESM1_ESM.pdf-2-Index

Paper: PMC11292860
